Paper: PMC11502868
Source: Rummagene, which extracts columns of genes from supplementary tables. Genes are given as human symbols even where the study used another organism, and not in the table's order.

Column: 41598_2024_76300_MOESM1_ESM.docx-1-Atoms
Genes (12): BBS9, C12orf57, C2, C4A, C7, C9, CKLF, NUCLEOLIN, POLR3E, POLR3G, POLR3H, TBL1XR1
